Paper: PMC10523190
Source: Rummagene, which extracts columns of genes from supplementary tables. Genes are given as human symbols even where the study used another organism, and not in the table's order.

Column: WJCO-14-324.nxml--Unnamed_0
Caption: to understand the mechanisms through which cuproptosis-related gene molecules contribute to cancer development (Table **2**)  Functions of cuproptosis-related genes in cancerFDX1LIASLIPT1DLDDLATPDHA1PDHA1 promotes mitochondrial lipid synthesisPDHBMTF1GLSCDKN2A
Genes (10): CDKN2A, FDX1, GLS, MTF1, LIAS, PDHB, DLD, PDHA1, LIPT1, DLAT
